Paper: PMC9510695
Gene lists read by software from the paper's tables and supplementary files (Rummagene). Names were converted to human gene symbols, whatever the organism studied; row order is not kept.

Column: cmar-14-2861.nxml--Unnamed_0
Caption: TNF-α and IL-17A were not significantly different from those measured before MWA treatment (P>0.05) (**Table 2**)  Changes in Cytokine Levels Before and After MWA Treatment (n=50, Pg/Ml)IL-2IL-4IL-6IL-10TNF-αIFN-γIL-17A
Genes (5): IL4, IL10, IL2, IL6, IL17A
